Source: Rummagene, which extracts columns of genes from supplementary tables. Genes are given as human symbols even where the study used another organism, and not in the table's order.

Genes (17): ADGRA2, ATRX, BRIP1, CDK12, CREBBP, EPHA5, FANCD2, FGF14, FLT1, IRS2, JAK1, MAP2K4, MLH3, MYC, PTPRD, SMO, TP53
Column: Table_1.docx-0-Gene
Caption: patients harbored more EPHA5 and PTPRD mutations. The P-values of identification are listed in **Supplementary Table S1**  Click here for additional data file

Paper: PMC8049504
